Gene lists read by software from the paper's tables and supplementary files (Rummagene). Names were converted to human gene symbols, whatever the organism studied; row order is not kept.

Genes (1553): AAK1 ABHD14B ABI1 ABLIM1 ABRACL ACADVL ACAP1 ACAP2 ACTB ACTG1 ACTN4 ACTR2 ACTR3 ADD3 ADGRE5 ADIPOR1 ADK ADRM1 ADSS2 AFF4 AHNAK AHR AHSA1 AKAP13 AKAP9 AKIRIN1 AKIRIN2 AKNA ALDOA ALG13 ALKBH7 ALOX5AP AMD1 ANAPC11 ANAPC16 ANKHD1 ANKRD11 ANKRD12 ANKRD37 ANKRD44 ANP32A ANP32B ANP32E ANXA1 ANXA11 ANXA2 ANXA5 ANXA6 AP2M1 APBB1IP APH1A APRT AQP3 ARAP2 AREG ARF1 ARF4 ARF5 ARF6 ARGLU1 ARHGAP15 ARHGAP4 ARHGAP45 ARHGAP9 ARHGDIA ARHGDIB ARHGEF1 ARID4B ARID5A ARID5B ARIH1 ARIH2 ARL4A ARL4C ARL6IP1 ARL6IP4 ARL6IP5 ARPC1B ARPC2 ARPC3 ARPC4 ARPC5 ARRDC2 ASXL1 ATF3 ATF4 ATF7IP ATP1A1 ATP1B3 ATP5F1A ATP5F1B ATP5F1C ATP5F1D ATP5F1E ATP5IF1 ATP5MC2 ATP5MC3 ATP5ME ATP5MF ATP5MG ATP5MJ ATP5MK ATP5PB ATP5PD ATP5PF ATP5PO ATP6AP2 ATP6V0B ATP6V0C ATP6V0E1 ATP6V1F ATP6V1G1 ATRAID ATRX AUP1 AURKAIP1 AZIN1 B2M B4GALT1 BAG3 BANF1 BATF BAX BAZ1A BBX BCAP31 BCAS2 BCL11B BCL2 BCLAF1 BDP1 BHLHE40 BIN1 BIN2 BIRC2 BIRC3 BLOC1S1 BPTF BRD2 BRD4 BRK1 BSG BST2 BTF3 BTG1 BTG2 BTG3 BUB3 BUD31 BZW1 C1QBP CACYBP CALM1 CALM2 CALM3 CALR CAMK4 CAMLG CANX CAP1 CAPG CAPZA1 CAPZA2 CAPZB CARD16 CASP4 CASP8 CAST CBLB CBX3 CCDC107 CCDC59 CCDC85B CCL5 CCND2 CCND3 CCNDBP1 CCNH CCNI CCNL1 CCR6 CCR7 CCSER2 CCT2 CCT3 CCT4 CCT5 CCT6A CCT7 CCT8 CD164 CD2 CD247 CD27 CD28 CD37 CD3D CD3E CD3G CD4 CD40LG CD44 CD46 CD47 CD48 CD5 CD52 CD53 CD55 CD6 CD63 CD69 CD7 CD74 CD81 CD82 CD83 CD96 CD99 CDC37 CDC42 CDC42EP3 CDC42SE1 CDC42SE2 CDK17 CDK2AP2 CDK5RAP3 CDKN1A CDKN1B CDV3 CEBPZ CELF2 CEMIP2 CENPC CFL1 CFLAR CGGBP1 CHCHD10 CHCHD2 CHD1 CHD2 CHD3 CHIC2 CHMP1B CHORDC1 CHURC1 CIAO2B CIB1 CIRBP CITED2 CKLF CKS2 CLDND1 CLEC2B CLEC2D CLIC1 CLK1 CLTA CLTB CMC2 CMPK1 CMTM6 CMTM7 CNBP CNIH1 CNN2 CNOT2 CNOT6L COMMD6 COPA COPB1 COPE COPS2 COPS9 COQ10B CORO1A CORO1B CORO7 COTL1 COX14 COX17 COX4I1 COX5A COX5B COX6A1 COX6B1 COX6C COX7A2 COX7A2L COX7B COX7C COX8A COXFA4 CPNE1 CREM CRIP1 CRYBG1 CSDE1 CSK CSNK1A1 CSNK1D CSNK2B CSRNP1 CST7 CSTB CTLA4 CTNNB1 CTR9 CTSA CTSB CTSC CTSD CUTA CXCR4 CXCR6 CYBA CYCS CYFIP2 CYLD CYRIB CYTH1 CYTIP DAD1 DARS1 DAZAP2 DBI DCTN3 DCXR DDIT3 DDIT4 DDOST DDT DDX17 DDX18 DDX21 DDX24 DDX27 DDX39A DDX39B DDX3X DDX3Y DDX46 DDX5 DDX6 DEDD2 DEF6 DEK DERL1 DGUOK DHRS7 DHX36 DIAPH1 DNAJA1 DNAJA2 DNAJA4 DNAJB1 DNAJB4 DNAJB6 DNAJB9 DNAJC1 DNAJC8 DNTTIP2 DOCK10 DOCK8 DOK2 DPP7 DRAP1 DSTN DUSP1 DUSP16 DUSP2 DUSP4 DUSP5 DUT DYNC1H1 DYNLL1 DYNLRB1 DYNLT3 ECH1 EDF1 EEF1A1 EEF1B2 EEF1D EEF1G EEF2 EFHD2 EGR1 EID1 EIF1 EIF1AX EIF1B EIF2A EIF2S2 EIF2S3 EIF3A EIF3D EIF3E EIF3F EIF3G EIF3H EIF3I EIF3K EIF3L EIF3M EIF4A1 EIF4A2 EIF4A3 EIF4B EIF4G2 EIF4H EIF5 EIF5A EIF5B ELF1 ELL2 ELOB ELOC ELOVL5 EMB EMC4 EMC7 EMD EML4 EMP3 ENO1 ENSA ENY2 EPB41 EPC1 ERGIC3 ERH ERN1 ERP29 ERVK3-1 ETF1 ETS1 EVI2A EVI2B EVL EWSR1 EZR FAAH2 FABP5 FAM107B FAM133B FAM177A1 FAS FAU FBL FCMR FGFR1OP2 FIS1 FKBP1A FKBP4 FKBP5 FKBP8 FLNA FLT3LG FMNL1 FNBP1 FNBP4 FOS FOSB FOSL2 FOXO1 FOXP1 FTH1 FTL FUNDC2 FUS FXR1 FXYD5 FYB1 FYN FYRD1 G3BP1 G3BP2 GABARAP GABARAPL1 GABARAPL2 GADD45A GADD45B GAPDH GATA3 GBP2 GBP5 GCC2 GDI1 GDI2 GGNBP2 GHITM GIMAP4 GIMAP7 GLA GLIPR1 GLS GLUD1 GMFG GNA13 GNAI2 GNAI3 GNAS GNB1 GNB2 GNG2 GNG5 GOLGB1 GPBP1 GPCPD1 GPI GPR183 GPR65 GPS2 GPSM3 GPX4 GRB2 GRPEL1 GSPT1 GSTK1 GSTP1 GTF2A2 GTF2B GTF3A GUK1 GYPC H1-10 H1-2 H2AJ H2AX H2AZ1 H2AZ2 H3-3A H3-3B H4C3 HADHA HAX1 HBP1 HCLS1 HCST HERPUD1 HERPUD2 HIF1A HIGD2A HINT1 HLA-A HLA-B HLA-C HLA-DPA1 HLA-DPB1 HLA-DRB1 HLA-E HLA-F HM13 HMGB1 HMGB2 HMGN1 HMGN2 HNRNPA0 HNRNPA1 HNRNPA2B1 HNRNPA3 HNRNPAB HNRNPC HNRNPD HNRNPDL HNRNPF HNRNPH1 HNRNPH3 HNRNPK HNRNPL HNRNPLL HNRNPM HNRNPR HNRNPU HNRNPUL1 HP1BP3 HSP90AA1 HSP90AB1 HSP90B1 HSPA1A HSPA1B HSPA4 HSPA5 HSPA6 HSPA8 HSPA9 HSPB1 HSPD1 HSPE1 HSPH1 ICAM2 ICAM3 ICOS ID2 ID3 IDI1 IDS IER2 IER5 IFI16 IFITM1 IFITM2 IFRD1 IGBP1 IK IKZF1 IKZF3 IL10RA IL27RA IL2RB IL2RG IL32 IL6ST IL7R ILF2 ILF3 IMP3 IMPDH2 INPP4B INSIG1 IPCEF1 IQGAP1 IRF1 IRF2BP2 IRF7 ISCA1 ISCU ISG15 ISG20 ITGA4 ITGB1 ITGB2 ITK ITM2A ITM2B ITSN2 IVNS1ABP JAK1 JMJD1C JMJD6 JMY JOSD1 JPT1 JTB JUN JUNB JUND KDELR1 KDM2A KDM6B KHDRBS1 KIF2A KIF5B KLF2 KLF6 KLRB1 KMT2A KMT2E KPNA2 KPNB1 KRAS KRT10 KRTCAP2 KTN1 LAMP1 LAMTOR4 LAPTM4A LAPTM5 LAT LBH LCK LCP1 LCP2 LDHA LDHB LDLRAD4 LEPROTL1 LGALS1 LGALS3 LIMD2 LIME1 LIMS1 LITAF LMAN2 LMBRD1 LMNA LPIN2 LPXN LRPAP1 LRRFIP1 LSM14A LSM2 LSM7 LSM8 LSP1 LTB LUC7L2 LUC7L3 LY6E M6PR MACF1 MACROH2A1 MAF MAGOH MAP1LC3B MAP3K2 MAPK1IP1L MAPRE1 MAPRE2 MARCKSL1 MAT2A MAT2B MAX MBNL1 MBNL2 MBP MCL1 MCUB MDH1 MDH2 MEAF6 MED10 MED29 METTL26 METTL9 MGAT4A MICOS10 MIDN MIER1 MIF MKNK2 MMADHC MOB1A MOB4 MORF4L1 MORF4L2 MPC2 MPHOSPH8 MRFAP1 MRPL18 MRPL33 MRPL41 MRPL54 MRPL57 MRPS21 MRPS6 MSN MT-ATP6 MT-ATP8 MT-CO1 MT-CO2 MT-CO3 MT-CYB MT-ND1 MT-ND2 MT-ND3 MT-ND4 MT-ND4L MT-ND5 MT-ND6 MT1E MT1X MT2A MTCH1 MTDH MTHFD2 MYADM MYCBP2 MYH9 MYL12A MYL12B MYL6 MZT2A MZT2B N4BP2L2 NABP1 NACA NAMPT NANS NAP1L1 NAP1L4 NAPA NASP NCOR1 NCOR2 NDFIP1 NDUFA1 NDUFA11 NDUFA12 NDUFA13 NDUFA2 NDUFA3 NDUFA5 NDUFA6 NDUFB1 NDUFB10 NDUFB11 NDUFB2 NDUFB4 NDUFB8 NDUFB9 NDUFC2 NDUFS5 NDUFS6 NDUFV1 NDUFV2 NEDD8 NEDD9 NEU1 NFATC2 NFE2L2 NFKB1 NFKB2 NFKBIA NFKBIZ NGRN NHERF1 NIBAN1 NINJ1 NIPBL NKTR NME2 NME3 NOL7 NONO NOP10 NOP53 NOP56 NOP58 NOSIP NPM1 NR3C1 NR4A1 NR4A2 NR4A3 NRBP1 NSA2 NSD3 NSMCE3 NUCB1 NUCKS1 NUCLEOLIN NUDC NUDT4 NUFIP2 NUP58 NUP98 NXT1 OAT OAZ1 OCIAD1 OCIAD2 ODC1 ODF2L OFD1 OGA OPTN ORAI1 OSBPL8 OST4 OSTC OSTF1 OTUB1 OXA1L OXNAD1 P2RY10 P4HB PA2G4 PABPC1 PABPN1 PAF1 PAFAH1B1 PAIP2 PAK2 PAPOLA PARK7 PARP8 PAXX PBX4 PBXIP1 PCBP1 PCBP2 PCM1 PCNP PDCD4 PDCL3 PDE4B PDE4D PDIA3 PDIA6 PEBP1 PELI1 PER1 PET100 PFDN2 PFDN5 PFKFB3 PFN1 PGAM1 PGK1 PHB2 PHF1 PHF20 PHF20L1 PHF3 PHIP PHLDA1 PHTF2 PIK3IP1 PIK3R1 PIM1 PIM2 PIM3 PITHD1 PKM PLAAT4 PLIN2 PLK3 PLP2 PMAIP1 PNISR PNN PNP PNPLA2 PNPLA8 PNRC1 PNRC2 POLD4 POLR1D POLR2A POLR2E POLR2K POLR2L POLR3GL POMP PPA1 PPDPF PPIA PPIB PPIG PPM1G PPM1K PPP1CA PPP1CB PPP1CC PPP1R10 PPP1R12A PPP1R15A PPP1R15B PPP1R18 PPP1R2 PPP2CA PPP2R1A PPP2R5C PPP3CC PPP4C PPP4R2 PPP6C PRDM1 PRDX1 PRDX2 PRDX5 PRDX6 PRELID1 PRKACB PRKAR1A PRKCH PRMT2 PRMT9 PRNP PRP4K PRPF38B PRPF40A PRPF8 PRR13 PRRC2C PSAP PSIP1 PSMA1 PSMA2 PSMA5 PSMA6 PSMA7 PSMB1 PSMB3 PSMB6 PSMB8 PSMB9 PSMC5 PSMD7 PSMD8 PSME1 PSME2 PTBP1 PTBP3 PTGER4 PTGES3 PTMA PTP4A2 PTPN1 PTPN2 PTPN22 PTPN7 PTPRC PTPRCAP PTTG1 PYURF R3HDM4 RAB11A RAB11B RAB11FIP1 RAB14 RAB1B RAB2A RAB5C RAB5IF RAB7A RAB8B RABAC1 RABGAP1L RAC1 RAC2 RACK1 RAD21 RAD23A RALGAPA1 RALY RAN RANBP2 RAP1A RAP1B RAPGEF6 RARA RASA2 RASAL3 RASSF5 RBBP6 RBIS RBL2 RBM17 RBM22 RBM25 RBM3 RBM38 RBM39 RBM4 RBM8A RBMS1 RBMX RBPJ RBX1 RCAN3 RCSD1 REEP5 REL RELB RESF1 REX1BD RGCC RGS1 RGS10 RGS2 RHBDD2 RHEB RHOA RHOB RHOC RHOF RHOG RHOH RILPL2 RNASEK RNASET2 RNF114 RNF138 RNF139 RNF149 RNF167 RNF19A RNF213 RNF7 RNMT RNPS1 ROCK1 ROMO1 RORA RPL10 RPL10A RPL11 RPL12 RPL13 RPL13A RPL14 RPL15 RPL17 RPL18 RPL18A RPL19 RPL21 RPL22 RPL22L1 RPL23 RPL23A RPL24 RPL26 RPL27 RPL27A RPL28 RPL29 RPL3 RPL30 RPL31 RPL32 RPL34 RPL35 RPL35A RPL36 RPL36A RPL36AL RPL37 RPL37A RPL38 RPL39 RPL4 RPL41 RPL5 RPL6 RPL7 RPL7A RPL8 RPL9 RPLP0 RPLP1 RPLP2 RPN1 RPN2 RPP21 RPS10 RPS11 RPS12 RPS13 RPS14 RPS15 RPS15A RPS16 RPS17 RPS18 RPS19 RPS2 RPS20 RPS21 RPS23 RPS24 RPS25 RPS26 RPS27 RPS27A RPS27L RPS28 RPS29 RPS3 RPS3A RPS4X RPS4Y1 RPS5 RPS6 RPS7 RPS8 RPS9 RPSA RSBN1 RSF1 RSL1D1 RSL24D1 RSRC2 RSRP1 RTN4 RTRAF RUNX3 RWDD1 S100A10 S100A11 S100A4 S100A6 SAFB2 SAMHD1 SAMSN1 SAP18 SARAF SAT1 SBDS SC5D SCAF11 SCAND1 SCML4 SDCBP SDF4 SDHD SEC11A SEC11C SEC61B SEC61G SEC62 SELENOF SELENOH SELENOK SELENOT SELENOW SELL SEM1 SEMA4D SEPTIN1 SEPTIN2 SEPTIN6 SEPTIN7 SEPTIN9 SERBP1 SERF2 SERINC1 SERINC3 SERP1 SERPINB1 SERPINB9 SERPINH1 SERTAD1 SET SF1 SF3A1 SF3B1 SF3B2 SF3B5 SF3B6 SFPQ SGK1 SH2D2A SH3BGRL SH3BGRL3 SH3GLB1 SH3KBP1 SHISA5 SIAH2 SIGIRR SIVA1 SKAP1 SKIL SKP1 SLA SLBP SLC20A1 SLC25A3 SLC25A5 SLC25A6 SLC2A3 SLC38A1 SLC38A2 SLC3A2 SLC7A5 SLTM SMAD7 SMAP1 SMAP2 SMARCA2 SMARCA5 SMCHD1 SMDT1 SMIM26 SMNDC1 SNAP23 SNRNP70 SNRPB SNRPB2 SNRPD1 SNRPD2 SNRPD3 SNRPF SNRPG SNRPN SNU13 SNX3 SNX6 SNX9 SOCS1 SOCS3 SOD1 SOD2 SON SP100 SPCS1 SPCS2 SPCS3 SPOCK2 SPSB3 SPTAN1 SPTY2D1 SQSTM1 SRGN SRI SRP14 SRP19 SRP9 SRPRA SRRM1 SRRM2 SRSF10 SRSF11 SRSF2 SRSF3 SRSF4 SRSF5 SRSF7 SRSF9 SS18L2 SSB SSBP1 SSR1 SSR2 SSR3 SSR4 SSU72 ST13 STARD7 STAT3 STAT4 STAU1 STING1 STIP1 STK17A STK17B STK24 STK4 STOM STRAP STT3B SUB1 SUGT1 SUMO1 SUMO2 SUN2 SUPT4H1 SURF4 SYAP1 SYF2 SYNE2 SYNGR2 SYPL1 SYTL3 TAF10 TAF15 TAF1D TAF7 TAGAP TAGLN2 TALDO1 TANK TAP1 TAPBP TAX1BP1 TBC1D10C TBC1D4 TBCA TBCB TC2N TCEA1 TCF25 TCF7 TCP1 TECR TENT5C TERF2IP TES TGFB1 THRAP3 TIAL1 TIGIT TIPARP TKT TLE5 TLN1 TMA7 TMBIM4 TMBIM6 TMC6 TMC8 TMCO1 TMED10 TMED2 TMED5 TMED9 TMEM123 TMEM14B TMEM219 TMEM230 TMEM243 TMEM256 TMEM258 TMEM259 TMEM50A TMEM59 TMF1 TMOD3 TMSB10 TMSB4X TMX4 TNF TNFAIP3 TNFAIP8 TNFRSF14 TNFRSF18 TNFRSF1B TNFRSF4 TNIK TNIP1 TNRC6B TOB1 TOMM20 TOMM22 TOMM5 TOMM6 TOMM7 TOP1 TPI1 TPM3 TPM4 TPR TPT1 TRA2A TRA2B TRABD TRAF1 TRAF3IP3 TRAM1 TRAPPC1 TRAT1 TRIM22 TRIM28 TRIR TRMT112 TSC22D3 TSPO TSPYL1 TSPYL2 TSTD1 TTC3 TTC39C TUBA1A TUBA1B TUBA1C TUBA4A TUBB TUBB4B TUFM TUT4 TXN TXNIP U2SURP UAP1 UBA52 UBAC2 UBALD2 UBB UBC UBE2A UBE2B UBE2D2 UBE2D3 UBE2I UBE2J1 UBE2L3 UBE2N UBE2S UBE2V1 UBL5 UBQLN1 UBXN1 UBXN4 UCP2 UFC1 UFM1 UGP2 UQCR10 UQCR11 UQCRB UQCRC2 UQCRFS1 UQCRH UQCRQ USP15 USP3 USP34 USP36 UTRN UXT VAMP2 VAMP8 VAPA VASP VCP VDAC1 VDAC2 VIM VMP1 VPS13C VPS28 VPS29 VPS37B VSIR WAC WAS WASF2 WBP11 WBP2 WDR1 WDR33 WDR74 WDR83OS WIPF1 WNK1 WSB1 WTAP XBP1 XRCC5 XRCC6 XRN2 YBX1 YIPF5 YME1L1 YPEL3 YPEL5 YTHDC1 YWHAB YWHAE YWHAH YWHAQ YWHAZ YY1 ZAP70 ZBTB1 ZBTB38 ZC3H12A ZC3H15 ZC3HAV1 ZFAND2A ZFAND5 ZFP36 ZFP36L1 ZFP36L2 ZNF10 ZNF207 ZNF267 ZNF292 ZNF331 ZNF706 ZYX
Column: 41467_2022_33780_MOESM3_ESM.xlsx-Table_S35-Table_S35

Genes (1450): AAK1 ABI3 ABLIM1 ABRACL ACAP1 ACAP2 ACP1 ACTB ACTG1 ACTN4 ACTR2 ACTR3 ADGRE5 ADIPOR1 ADSS2 AHNAK AHSA1 AKAP13 AKAP9 AKIRIN1 AKIRIN2 AKNA ALDOA ALG13 ALOX5AP AMD1 ANAPC11 ANAPC16 ANKHD1 ANKRD12 ANKRD37 ANKRD44 ANP32A ANP32B ANP32E ANXA1 ANXA11 ANXA2 ANXA5 ANXA6 AOAH APBB1IP APMAP APOBEC3G APRT ARAP2 AREG ARF1 ARF4 ARF5 ARF6 ARGLU1 ARHGAP15 ARHGAP4 ARHGAP9 ARHGDIA ARHGDIB ARHGEF1 ARID4B ARID5A ARID5B ARIH2 ARL4A ARL4C ARL6IP1 ARL6IP4 ARL6IP5 ARPC1B ARPC2 ARPC3 ARPC4 ARPC5 ARPC5L ARRB2 ATF3 ATF4 ATF7IP ATP1A1 ATP1B3 ATP5F1A ATP5F1B ATP5F1C ATP5F1D ATP5F1E ATP5IF1 ATP5MC2 ATP5MC3 ATP5ME ATP5MF ATP5MG ATP5MJ ATP5MK ATP5PB ATP5PD ATP5PF ATP5PO ATP6AP2 ATP6V0B ATP6V0C ATP6V0E1 ATP6V1F ATP6V1G1 ATP8A1 ATRAID ATRX AUP1 AURKAIP1 AZIN1 B2M B3GNT2 BAG3 BANF1 BATF BAX BAZ1A BCAP31 BCAS2 BCLAF1 BIN1 BIN2 BIRC3 BLOC1S1 BRD2 BRK1 BSG BST2 BTF3 BTG1 BTG2 BTG3 BUB3 BUD31 BZW1 CACYBP CALM1 CALM2 CALM3 CALR CAMK4 CAMLG CANX CAP1 CAPG CAPN2 CAPZA1 CAPZA2 CAPZB CARD16 CASP4 CAST CBLB CBX3 CCDC107 CCDC59 CCDC85B CCL4 CCL4L2 CCL5 CCND2 CCND3 CCNDBP1 CCNH CCNI CCNL1 CCSER2 CCT2 CCT3 CCT4 CCT5 CCT6A CCT7 CCT8 CD164 CD2 CD247 CD27 CD37 CD3D CD3E CD3G CD44 CD46 CD47 CD48 CD5 CD52 CD53 CD55 CD6 CD63 CD69 CD7 CD74 CD81 CD82 CD83 CD8A CD8B CD96 CD99 CDC37 CDC42 CDC42EP3 CDC42SE1 CDC42SE2 CDK17 CDK2AP2 CDKN1A CDKN1B CDV3 CEBPB CEBPZ CELF2 CEMIP2 CENPC CFL1 CFLAR CGGBP1 CHCHD10 CHCHD2 CHCHD7 CHD1 CHD2 CHIC2 CHMP1B CHORDC1 CHURC1 CIAO2B CIB1 CIRBP CITED2 CKLF CKS2 CLDND1 CLEC2B CLEC2D CLIC1 CLK1 CLTA CLTB CMC1 CMC2 CMPK1 CMTM3 CMTM6 CMTM7 CNBP CNN2 CNOT2 CNOT6L CNPY3 COMMD6 COPB1 COPE COPS9 COQ10B CORO1A CORO1B COTL1 COX14 COX17 COX4I1 COX5A COX5B COX6A1 COX6B1 COX6C COX7A2 COX7A2L COX7B COX7C COX8A COXFA4 CREM CRIP1 CRTAM CRYBG1 CSDE1 CSNK1A1 CSNK2B CSRNP1 CST7 CSTB CTR9 CTSA CTSC CTSD CTSW CUTA CXCR3 CXCR4 CXCR6 CYBA CYCS CYFIP2 CYRIB CYTH1 CYTIP DAD1 DAZAP2 DBI DCTN3 DCXR DDIT3 DDIT4 DDOST DDT DDX17 DDX18 DDX21 DDX24 DDX3X DDX3Y DDX46 DDX5 DDX6 DEDD2 DEF6 DEGS1 DEK DENND2D DERL1 DGUOK DHRS7 DHX36 DIAPH1 DNAJA1 DNAJA2 DNAJA4 DNAJB1 DNAJB4 DNAJB6 DNAJB9 DNAJC1 DNAJC8 DNTTIP2 DOCK8 DOK2 DPP7 DRAP1 DSTN DUSP1 DUSP2 DUSP4 DUSP5 DUT DYNC1H1 DYNLL1 DYNLRB1 DYNLT3 ECH1 EDF1 EEF1A1 EEF1B2 EEF1D EEF1G EEF2 EGR1 EID1 EIF1 EIF1AX EIF1B EIF2S2 EIF3A EIF3D EIF3E EIF3F EIF3G EIF3H EIF3I EIF3K EIF3L EIF3M EIF4A1 EIF4A2 EIF4A3 EIF4B EIF4G2 EIF4H EIF5 EIF5A EIF5B ELF1 ELL2 ELOB ELOC ELOVL5 EMB EMC4 EMC7 EMD EML4 EMP3 ENO1 ENSA ENY2 EPC1 ERH ERN1 ERP29 ERVK3-1 ETF1 ETS1 EVI2A EVI2B EVL EWSR1 EZR FABP5 FAM107B FAM177A1 FAU FBL FCMR FGFR1OP2 FIS1 FKBP11 FKBP1A FKBP4 FKBP5 FKBP8 FLNA FNBP1 FNBP4 FOS FOSB FOXP1 FTH1 FTL FUS FXR1 FXYD5 FYB1 FYN FYRD1 G3BP1 G3BP2 GABARAP GABARAPL1 GABARAPL2 GADD45B GADD45GIP1 GAPDH GATA3 GBP2 GBP5 GCC2 GDI2 GGNBP2 GHITM GIMAP1 GIMAP4 GIMAP5 GIMAP7 GLA GLIPR1 GLIPR2 GLUD1 GLUL GMFG GNAI2 GNAI3 GNAS GNB2 GNG2 GNG5 GOLGB1 GPBP1 GPI GPR174 GPR183 GPR65 GPSM3 GPX4 GRB2 GRPEL1 GSPT1 GSTK1 GSTP1 GTF2A2 GTF2B GTF3A GTF3C6 GUK1 GYG1 GYPC GZMA GZMB GZMH GZMK GZMM H1-10 H2AC19 H2AJ H2AX H2AZ1 H2AZ2 H3-3A H3-3B H4C3 HADHA HAX1 HBP1 HCLS1 HCST HERPUD1 HERPUD2 HIF1A HIGD2A HINT1 HLA-A HLA-B HLA-C HLA-DPA1 HLA-DPB1 HLA-DRA HLA-DRB1 HLA-E HLA-F HM13 HMGB1 HMGB2 HMGN1 HMGN2 HMGN4 HMOX2 HNRNPA0 HNRNPA1 HNRNPA2B1 HNRNPA3 HNRNPAB HNRNPC HNRNPDL HNRNPF HNRNPH1 HNRNPH3 HNRNPK HNRNPL HNRNPLL HNRNPM HNRNPR HNRNPU HNRNPUL1 HOPX HP1BP3 HSD17B11 HSP90AA1 HSP90AB1 HSP90B1 HSPA1A HSPA1B HSPA4 HSPA5 HSPA6 HSPA8 HSPA9 HSPB1 HSPD1 HSPE1 HSPH1 ICAM3 ICOS ID2 IDH2 IDI1 IDS IER2 IER5 IFI16 IFI27L2 IFITM1 IFITM2 IFNG IFNGR1 IFRD1 IK IKZF1 IKZF3 IL10RA IL2RB IL2RG IL32 IL7R ILF2 ILF3 IMP3 INSIG1 IQGAP1 IRF1 ISCA1 ISCU ISG15 ISG20 ITGA4 ITGAE ITGB2 ITK ITM2A ITM2B ITM2C ITSN2 IVNS1ABP JAK1 JAML JMJD1C JMJD6 JPT1 JTB JUN JUNB JUND KCNA3 KDM6B KHDRBS1 KIF5B KLF2 KLF6 KLK3 KLRB1 KLRD1 KLRK1 KMT2E KPNA2 KRAS KRT10 KRTCAP2 KTN1 LAMP1 LAMTOR4 LAPTM4A LAPTM5 LAT LBH LCK LCP1 LCP2 LDHA LDHB LDLRAD4 LEPROTL1 LGALS1 LGALS3 LIMD2 LIME1 LITAF LMAN2 LMBRD1 LMNA LPXN LRRFIP1 LSM14A LSM2 LSM7 LSM8 LSP1 LTB LUC7L2 LY6E LYAR M6PR MACF1 MAGOH MAP1LC3B MAP3K8 MAPK1IP1L MAPRE1 MAPRE2 MARCKSL1 MAT2A MAT2B MAX MBNL1 MBP MCL1 MCUB MDH1 MDH2 MEAF6 MED10 MED29 MED30 METTL26 METTL9 MGAT4A MGST3 MICOS10 MIER1 MIF MKNK2 MLF2 MMADHC MOB1A MOB4 MORF4L1 MORF4L2 MPC2 MPHOSPH8 MRFAP1 MRPL18 MRPL33 MRPL41 MRPL51 MRPL52 MRPL54 MRPL57 MRPS21 MRPS6 MSMB MSN MT-ATP6 MT-ATP8 MT-CO1 MT-CO2 MT-CO3 MT-CYB MT-ND1 MT-ND2 MT-ND3 MT-ND4 MT-ND4L MT-ND5 MT-ND6 MT1E MT1X MT2A MTCH1 MTDH MTHFD2 MYADM MYCBP2 MYH9 MYL12A MYL12B MYL6 MZT2A MZT2B N4BP2L2 NAA50 NACA NAMPT NAP1L1 NAP1L4 NAPA NASP NCF1 NCOR1 NCOR2 NDFIP1 NDUFA1 NDUFA11 NDUFA12 NDUFA13 NDUFA2 NDUFA3 NDUFA5 NDUFA6 NDUFB1 NDUFB10 NDUFB11 NDUFB2 NDUFB4 NDUFB6 NDUFB8 NDUFB9 NDUFC2 NDUFS5 NDUFS6 NDUFS7 NDUFV1 NDUFV2 NEDD8 NEU1 NFATC2 NFE2L2 NFKB1 NFKBIA NGRN NHERF1 NIPBL NKG7 NKTR NME2 NME3 NOL7 NONO NOP10 NOP53 NOP58 NPM1 NR1H2 NR3C1 NR4A1 NR4A2 NRBP1 NSA2 NSD3 NSMCE3 NUCB1 NUCB2 NUCKS1 NUCLEOLIN NUDC NUDT4 OASL OAT OAZ1 OCIAD1 OCIAD2 ODC1 OFD1 OPTN OST4 OSTC OSTF1 OTUB1 OXNAD1 P2RY10 P4HB PA2G4 PABPC1 PAF1 PAFAH1B1 PAIP2 PAK2 PAPOLA PARK7 PARP8 PAXX PBX4 PBXIP1 PCBP1 PCBP2 PCM1 PCNP PDCD1 PDCD4 PDCL3 PDE4B PDIA3 PDIA6 PEBP1 PER1 PERP PET100 PFDN2 PFDN5 PFN1 PGAM1 PGK1 PHB2 PHF1 PHF20 PHF3 PHIP PHLDA1 PIK3IP1 PIK3R1 PIM1 PIM3 PITHD1 PITPNC1 PKM PLAAT4 PLIN2 PLK3 PLP2 PNISR PNN PNP PNPLA2 PNPLA8 PNRC1 PNRC2 POLD4 POLR1D POLR2A POLR2E POLR2K POLR2L POLR3GL POMP PPA1 PPDPF PPIA PPIB PPIG PPM1G PPM1K PPP1CA PPP1CB PPP1CC PPP1R12A PPP1R15A PPP1R18 PPP1R2 PPP2CA PPP2R1A PPP2R5C PPP3CC PPP4C PPP4R2 PRDX1 PRDX2 PRDX5 PRDX6 PRELID1 PRF1 PRKACB PRKAR1A PRKCH PRMT2 PRNP PRP4K PRPF38B PRPF40A PRR13 PRRC2C PSAP PSIP1 PSMA1 PSMA2 PSMA3 PSMA5 PSMA6 PSMA7 PSMB1 PSMB10 PSMB3 PSMB6 PSMB8 PSMB9 PSMC5 PSMD8 PSME1 PSME2 PSTPIP1 PTBP1 PTBP3 PTGER4 PTGES3 PTMA PTP4A2 PTPN1 PTPN22 PTPN7 PTPRC PTPRCAP PTTG1 PYURF RAB11A RAB11B RAB1B RAB27A RAB2A RAB5C RAB5IF RAB7A RAB8B RABAC1 RABGAP1L RAC1 RAC2 RACK1 RAD21 RAD23A RALGAPA1 RALY RAN RANBP2 RAP1A RAP1B RASA2 RASAL3 RASSF5 RBBP6 RBIS RBL2 RBM17 RBM22 RBM25 RBM3 RBM38 RBM39 RBM4 RBM8A RBMS1 RBMX RBX1 RCSD1 REEP5 REL RELB RESF1 REX1BD RGCC RGS1 RGS10 RGS2 RHBDD2 RHEB RHOA RHOB RHOC RHOF RHOG RHOH RILPL2 RNASEK RNASET2 RNF114 RNF138 RNF149 RNF167 RNF181 RNF19A RNF213 RNF7 RNPS1 ROCK1 ROMO1 RORA RPL10 RPL10A RPL11 RPL12 RPL13 RPL13A RPL14 RPL15 RPL17 RPL18 RPL18A RPL19 RPL21 RPL22 RPL22L1 RPL23 RPL23A RPL24 RPL26 RPL27 RPL27A RPL28 RPL29 RPL3 RPL30 RPL31 RPL32 RPL34 RPL35 RPL35A RPL36 RPL36A RPL36AL RPL37 RPL37A RPL38 RPL39 RPL4 RPL41 RPL5 RPL6 RPL7 RPL7A RPL8 RPL9 RPLP0 RPLP1 RPLP2 RPN1 RPN2 RPP21 RPS10 RPS11 RPS12 RPS13 RPS14 RPS15 RPS15A RPS16 RPS17 RPS18 RPS19 RPS19BP1 RPS2 RPS20 RPS21 RPS23 RPS24 RPS25 RPS26 RPS27 RPS27A RPS27L RPS28 RPS29 RPS3 RPS3A RPS4X RPS4Y1 RPS5 RPS6 RPS7 RPS8 RPS9 RPSA RSBN1 RSF1 RSL1D1 RSL24D1 RSRC2 RSRP1 RTN4 RTRAF RUNX3 RWDD1 S100A10 S100A11 S100A4 S100A6 SAMSN1 SAP18 SARAF SAT1 SBDS SC5D SCAF11 SCAND1 SCML4 SCP2 SDCBP SDHD SEC11A SEC11C SEC61B SEC61G SEC62 SELENOF SELENOH SELENOK SELENOM SELENOT SELENOW SELPLG SEM1 SEMA4D SEPTIN1 SEPTIN6 SEPTIN7 SEPTIN9 SERBP1 SERF2 SERINC1 SERINC3 SERP1 SERPINB1 SERPINB9 SERPINH1 SERTAD1 SET SF1 SF3A1 SF3B1 SF3B2 SF3B5 SF3B6 SFPQ SH2D1A SH2D2A SH3BGRL SH3BGRL3 SH3GLB1 SH3KBP1 SHISA5 SIAH2 SIGIRR SIT1 SIVA1 SKAP1 SKIL SKP1 SLA SLBP SLC1A5 SLC20A1 SLC25A3 SLC25A5 SLC25A6 SLC2A3 SLC38A1 SLC38A2 SLC3A2 SLC7A5 SLIRP SLTM SMAP2 SMARCA5 SMCHD1 SMDT1 SMIM26 SNRNP70 SNRPB SNRPB2 SNRPD1 SNRPD2 SNRPD3 SNRPF SNRPG SNRPN SNU13 SNX3 SNX6 SOCS1 SOD1 SOD2 SON SP100 SP140 SPCS1 SPCS2 SPCS3 SPOCK2 SPSB3 SPTAN1 SQSTM1 SRGN SRI SRP14 SRP19 SRP9 SRPRA SRRM1 SRRM2 SRRT SRSF10 SRSF11 SRSF2 SRSF3 SRSF4 SRSF5 SRSF7 SRSF9 SS18L2 SSB SSBP1 SSR2 SSR3 SSR4 SSU72 ST13 STAT3 STAT4 STIP1 STK17A STK17B STK4 STMN1 STOM STRAP STUB1 SUB1 SUGT1 SUMO1 SUMO2 SUN2 SUPT4H1 SURF4 SYAP1 SYF2 SYNE2 SYNGR2 SYNRG SYTL3 TAF15 TAF1D TAF7 TAGAP TAGLN2 TANK TAP1 TAPBP TAX1BP1 TBC1D10C TBCA TBCB TBCC TC2N TCEA1 TCF25 TCP1 TECR TENT5C TERF2IP TGFB1 TGFBR2 THEMIS THRAP3 TIAL1 TIGIT TIPARP TLE5 TLN1 TMA7 TMBIM4 TMBIM6 TMC6 TMCO1 TMED10 TMED2 TMED5 TMED9 TMEM14B TMEM14C TMEM219 TMEM230 TMEM258 TMEM50A TMEM59 TMF1 TMSB10 TMSB4X TMX4 TNF TNFAIP3 TNFAIP8 TNFRSF14 TNFRSF1B TNFSF14 TNFSF9 TOB1 TOMM20 TOMM22 TOMM5 TOMM6 TOMM7 TOP1 TPI1 TPM3 TPM4 TPR TPT1 TRA2A TRA2B TRABD TRAF3IP3 TRAM1 TRAPPC1 TRAT1 TRIM22 TRIR TRMT112 TSC22D3 TSEN54 TSPO TSPYL1 TSPYL2 TSTD1 TTC39C TUBA1A TUBA1B TUBA1C TUBA4A TUBB TUBB2A TUBB4B TUFM TXN TXNIP UBA52 UBB UBC UBE2A UBE2B UBE2D2 UBE2D3 UBE2I UBE2J1 UBE2L3 UBE2L6 UBE2N UBE2S UBE2V1 UBL5 UBXN1 UBXN4 UCP2 UFC1 UGP2 UQCR10 UQCR11 UQCRB UQCRC2 UQCRFS1 UQCRH UQCRQ USP15 UTRN UXT VAMP2 VAMP8 VAPA VASP VCP VDAC1 VDAC2 VIM VPS13C VPS28 VPS29 VPS37B VSIR WAS WBP2 WDR1 WDR33 WDR83OS WIPF1 WNK1 WSB1 WTAP XBP1 XCL1 XCL2 XRCC5 XRCC6 YBX1 YIPF5 YME1L1 YPEL5 YTHDC1 YWHAB YWHAE YWHAH YWHAQ YWHAZ ZAP70 ZC3H12A ZC3H15 ZC3HAV1 ZFAND2A ZFAND5 ZFP36 ZFP36L1 ZFP36L2 ZNF10 ZNF207 ZNF331 ZNF683 ZNF706 ZYX
Column: 41467_2022_33780_MOESM3_ESM.xlsx-Table_S37-Table_S37

Genes (1415): AAK1 ABHD14B ABHD3 ABRACL ACAP1 ACAP2 ACTB ACTG1 ACTR2 ACTR3 ADGRE5 AFF4 AHNAK AHSA1 AIP AKAP13 AKAP9 AKIRIN1 AKIRIN2 ALDOA ALG13 ALKBH7 ALOX5AP AMD1 ANAPC11 ANAPC16 ANKHD1 ANKRD12 ANKRD37 ANKRD44 ANP32A ANP32B ANP32E ANXA1 ANXA11 ANXA2 ANXA5 ANXA6 APBB1IP APH1A APOBEC3G APRT AQP3 ARAP2 AREG ARF1 ARF4 ARF5 ARF6 ARGLU1 ARHGAP15 ARHGAP4 ARHGAP9 ARHGDIA ARHGDIB ARHGEF1 ARID4B ARID5A ARID5B ARL4A ARL4C ARL6IP1 ARL6IP4 ARL6IP5 ARPC1B ARPC2 ARPC3 ARPC4 ARPC5 ARPC5L ARRB2 ASXL1 ATF3 ATF7IP ATP1A1 ATP1B3 ATP5F1A ATP5F1B ATP5F1C ATP5F1D ATP5F1E ATP5IF1 ATP5MC2 ATP5MC3 ATP5ME ATP5MF ATP5MG ATP5MJ ATP5MK ATP5PB ATP5PD ATP5PF ATP5PO ATP6AP2 ATP6V0B ATP6V0C ATP6V0E1 ATP6V1F ATP6V1G1 ATRAID ATRX AUP1 AURKAIP1 AZIN1 B2M B3GNT2 BAG3 BANF1 BATF BAX BAZ1A BBX BCAP31 BCAS2 BCL2 BCLAF1 BIN1 BIN2 BIRC3 BLOC1S1 BRD2 BRK1 BSG BST2 BTF3 BTG1 BTG2 BTG3 BUB3 BUD31 BZW1 C1QBP CACYBP CALCOCO2 CALM1 CALM2 CALM3 CALR CAMK4 CAMLG CANX CAP1 CAPG CAPN2 CAPZA1 CAPZB CARD16 CASP1 CASP4 CAST CBLB CBX3 CCDC107 CCDC59 CCDC85B CCL4 CCL5 CCND2 CCND3 CCNH CCNI CCNL1 CCR7 CCSER2 CCT2 CCT3 CCT4 CCT5 CCT6A CCT7 CCT8 CD164 CD2 CD247 CD27 CD37 CD3D CD3E CD3G CD40LG CD44 CD46 CD47 CD48 CD5 CD52 CD53 CD55 CD6 CD63 CD69 CD7 CD74 CD82 CD83 CD8A CD8B CD96 CD99 CDC26 CDC37 CDC42 CDC42EP3 CDC42SE1 CDC42SE2 CDK2AP2 CDKN1A CDKN1B CEBPB CEBPZ CELF2 CEMIP2 CENPC CFL1 CFLAR CGAS CGGBP1 CHCHD10 CHCHD2 CHCHD7 CHD1 CHD2 CHIC2 CHMP1B CHORDC1 CHURC1 CIB1 CIRBP CITED2 CKLF CKS2 CLDND1 CLEC2B CLEC2D CLIC1 CLK1 CLPP CLTA CLTB CMC2 CMPK1 CMTM6 CNBP CNN2 CNOT2 CNPY3 COMMD6 COPE COPS9 COQ10B CORO1A CORO1B COTL1 COX14 COX17 COX4I1 COX5A COX5B COX6A1 COX6B1 COX6C COX7A2 COX7A2L COX7B COX7C COX8A COXFA4 CREM CRIP1 CRYBG1 CSDE1 CSK CSNK1A1 CSNK2B CSRNP1 CST7 CSTB CTR9 CTSA CTSC CTSD CTSW CUTA CXCR3 CXCR4 CXCR6 CYBA CYCS CYFIP2 CYLD CYRIB CYTIP DAD1 DARS1 DAZAP2 DBI DCXR DDIT3 DDIT4 DDOST DDT DDX17 DDX18 DDX21 DDX24 DDX39B DDX3X DDX3Y DDX46 DDX5 DDX6 DEDD2 DEF6 DEK DENND2D DGUOK DHRS7 DHX36 DNAJA1 DNAJA2 DNAJA4 DNAJB1 DNAJB4 DNAJB6 DNAJB9 DNAJC1 DNAJC8 DNTTIP2 DOCK8 DOK2 DPP7 DRAP1 DSTN DUSP1 DUSP2 DUSP4 DUSP5 DUT DYNC1H1 DYNLL1 DYNLRB1 DYNLT3 ECH1 EDF1 EEF1A1 EEF1B2 EEF1D EEF1G EEF2 EGR1 EID1 EIF1 EIF1AX EIF1B EIF2S2 EIF2S3 EIF3A EIF3D EIF3E EIF3F EIF3G EIF3H EIF3I EIF3K EIF3L EIF3M EIF4A1 EIF4A2 EIF4A3 EIF4B EIF4G2 EIF4H EIF5 EIF5A ELF1 ELL2 ELOB ELOC ELOVL5 EMB EMC4 EMD EML4 EMP3 ENO1 ENSA ENY2 EPC1 ERH ERN1 ERP29 ERVK3-1 ETS1 EVI2A EVI2B EVL EWSR1 EZR FABP5 FAM107B FAM177A1 FAU FBL FCMR FDFT1 FERMT3 FGFR1OP2 FIS1 FKBP11 FKBP1A FKBP4 FKBP5 FKBP8 FLT3LG FNBP1 FNBP4 FOS FOSB FOXP1 FTH1 FTL FUS FXR1 FXYD5 FYB1 FYN FYRD1 G3BP1 G3BP2 GABARAP GABARAPL1 GABARAPL2 GADD45A GADD45B GAPDH GATA3 GBP2 GBP5 GCC2 GDI2 GGNBP2 GHITM GIMAP1 GIMAP4 GIMAP7 GLA GLIPR1 GLRX GLUD1 GLUL GMFG GNAI2 GNAS GNB2 GNG2 GNG5 GPBP1 GPI GPR183 GPR65 GPSM3 GPX4 GRB2 GRPEL1 GSTK1 GSTP1 GTF2A2 GTF2B GTF3A GUK1 GYPC GZMA GZMH GZMK GZMM H1-10 H2AC19 H2AJ H2AX H2AZ1 H2AZ2 H3-3A H3-3B H4C3 HADHA HAX1 HBP1 HCLS1 HCST HERPUD1 HERPUD2 HIF1A HIGD2A HIKESHI HINT1 HLA-A HLA-B HLA-C HLA-DPA1 HLA-DPB1 HLA-DRB1 HLA-E HLA-F HM13 HMGB1 HMGB2 HMGN1 HMGN2 HMOX2 HNRNPA0 HNRNPA1 HNRNPA2B1 HNRNPA3 HNRNPAB HNRNPC HNRNPDL HNRNPF HNRNPH1 HNRNPH3 HNRNPK HNRNPL HNRNPLL HNRNPM HNRNPR HNRNPU HNRNPUL1 HOPX HP1BP3 HSD17B11 HSD17B7 HSP90AA1 HSP90AB1 HSP90B1 HSPA1A HSPA1B HSPA2 HSPA4 HSPA5 HSPA6 HSPA8 HSPA9 HSPB1 HSPD1 HSPE1 HSPH1 ICAM3 ID2 ID3 IDH2 IDI1 IDS IER2 IER3 IER5 IFI16 IFI27L2 IFITM1 IFITM2 IFNG IFNGR1 IFRD1 IGBP1 IK IKZF1 IKZF3 IL10RA IL16 IL2RG IL32 IL6ST IL7R ILF2 ILF3 IMP3 INSIG1 IPCEF1 IQGAP1 IRF1 ISCA1 ISCU ISG20 ITGA4 ITGAE ITGB1 ITGB2 ITK ITM2A ITM2B ITM2C ITSN2 IVNS1ABP JAK1 JMJD1C JMJD6 JPT1 JTB JUN JUNB JUND KCNA3 KDELR1 KDM2A KHDRBS1 KIF2A KIF5B KLF10 KLF2 KLF6 KLRB1 KLRK1 KMT2E KPNA2 KRAS KRT10 KRTCAP2 KTN1 LAMP1 LAMTOR4 LAPTM4A LAPTM5 LAT LBH LCK LCP1 LCP2 LDHA LDHB LDLRAD4 LEPROTL1 LGALS1 LGALS3 LIMD2 LIME1 LITAF LMAN2 LMBRD1 LMNA LPXN LRIF1 LRRFIP1 LSM2 LSM7 LSM8 LSP1 LTB LUC7L2 LY6E M6PR MACF1 MAGOH MAP1LC3B MAP3K8 MAPK1IP1L MAPRE1 MAPRE2 MARCKSL1 MAT2A MAT2B MAX MBNL1 MBNL2 MBP MCL1 MCUB MDH1 MDH2 MEAF6 MED10 MED30 METTL26 METTL9 MGAT4A MGST3 MICOS10 MIER1 MIF MKNK2 MMADHC MOB1A MOB4 MORF4L1 MORF4L2 MPC2 MPHOSPH8 MRFAP1 MRPL18 MRPL33 MRPL41 MRPL51 MRPL57 MRPS21 MRPS6 MSMB MSN MT-ATP6 MT-ATP8 MT-CO1 MT-CO2 MT-CO3 MT-CYB MT-ND1 MT-ND2 MT-ND3 MT-ND4 MT-ND4L MT-ND5 MT-ND6 MT1X MT2A MTCH1 MTDH MTHFD2 MXD1 MYADM MYCBP2 MYH9 MYL12A MYL12B MYL6 MYLIP MZT2A MZT2B N4BP2L2 NABP1 NACA NAF1 NAMPT NAP1L1 NAP1L4 NAPA NASP NCF1 NCOR1 NDFIP1 NDUFA1 NDUFA11 NDUFA12 NDUFA13 NDUFA2 NDUFA3 NDUFA5 NDUFA6 NDUFB1 NDUFB10 NDUFB11 NDUFB2 NDUFB4 NDUFB6 NDUFB8 NDUFB9 NDUFC2 NDUFS5 NDUFV2 NEDD8 NEU1 NFKB1 NFKBIA NFKBIZ NGRN NHERF1 NKG7 NKRF NKTR NME2 NME3 NMRK1 NOL7 NONO NOP10 NOP53 NOP58 NOSIP NPM1 NR3C1 NR4A1 NR4A2 NRBP1 NSA2 NSD3 NSMCE3 NUCB1 NUCB2 NUCKS1 NUCLEOLIN NUDC NUDT4 NXT1 OAT OAZ1 OCIAD1 OCIAD2 ODC1 ODF2L OFD1 OPTN OSBPL8 OST4 OSTC OSTF1 OXNAD1 P2RY10 P4HB PA2G4 PABPC1 PAF1 PAFAH1B1 PAIP2 PAK2 PAPOLA PARK7 PARP8 PAXX PBX4 PBXIP1 PCBP1 PCBP2 PCM1 PCNP PDCD1 PDCD4 PDCL3 PDE4B PDIA3 PDIA6 PEBP1 PER1 PET100 PFDN2 PFDN5 PFKFB3 PFN1 PGAM1 PGK1 PHB2 PHF1 PHF20 PHF3 PHLDA1 PIK3IP1 PIK3R1 PIM1 PIM2 PKM PLAAT4 PLIN2 PLK3 PLP2 PMAIP1 PNISR PNN PNP PNPLA2 PNRC1 PNRC2 POLD4 POLR1D POLR1H POLR2E POLR2K POLR2L POLR3GL POMP PPA1 PPDPF PPIA PPIB PPIG PPM1K PPP1CA PPP1CC PPP1R10 PPP1R11 PPP1R12A PPP1R15A PPP1R18 PPP1R2 PPP2CA PPP2R1A PPP2R5C PPP3CC PPP4R2 PRDM1 PRDX1 PRDX2 PRDX5 PRDX6 PRELID1 PRF1 PRKACB PRKCH PRMT2 PRNP PRPF38B PRPF40A PRR13 PRRC2C PSAP PSIP1 PSMA1 PSMA2 PSMA5 PSMA6 PSMA7 PSMB1 PSMB10 PSMB3 PSMB6 PSMB8 PSMB9 PSMC5 PSMD8 PSME1 PSME2 PSTPIP1 PTBP3 PTGER4 PTGES3 PTMA PTP4A2 PTPN2 PTPN22 PTPN7 PTPRC PTPRCAP PTTG1 PYURF RAB11A RAB11B RAB1B RAB2A RAB5C RAB5IF RAB7A RABAC1 RABGAP1L RAC1 RAC2 RACK1 RAD21 RAD23A RALGAPA1 RALY RAN RANBP2 RAP1A RAP1B RASA2 RASAL3 RASSF5 RBBP6 RBIS RBL2 RBM17 RBM22 RBM25 RBM3 RBM39 RBM4 RBM8A RBMS1 RBMX RCSD1 REEP5 REL RELB RESF1 REX1BD RGCC RGS1 RGS10 RGS16 RGS2 RHBDD2 RHEB RHOA RHOB RHOC RHOF RHOG RHOH RILPL2 RNASEK RNASET2 RNF138 RNF149 RNF167 RNF187 RNF19A RNF213 RNF7 RNPS1 ROCK1 ROMO1 RORA RPL10 RPL10A RPL11 RPL12 RPL13 RPL13A RPL14 RPL15 RPL17 RPL18 RPL18A RPL19 RPL21 RPL22 RPL22L1 RPL23 RPL23A RPL24 RPL26 RPL27 RPL27A RPL28 RPL29 RPL3 RPL30 RPL31 RPL32 RPL34 RPL35 RPL35A RPL36 RPL36A RPL36AL RPL37 RPL37A RPL38 RPL39 RPL4 RPL41 RPL5 RPL6 RPL7 RPL7A RPL8 RPL9 RPLP0 RPLP1 RPLP2 RPN1 RPN2 RPP21 RPS10 RPS11 RPS12 RPS13 RPS14 RPS15 RPS15A RPS16 RPS17 RPS18 RPS19 RPS19BP1 RPS2 RPS20 RPS21 RPS23 RPS24 RPS25 RPS26 RPS27 RPS27A RPS27L RPS28 RPS29 RPS3 RPS3A RPS4X RPS4Y1 RPS5 RPS6 RPS7 RPS8 RPS9 RPSA RSF1 RSL1D1 RSL24D1 RSRC2 RSRP1 RTN4 RTRAF RUNX3 RWDD1 S100A10 S100A11 S100A4 S100A6 SAMSN1 SAP18 SARAF SAT1 SBDS SC5D SCAF11 SCAND1 SCML4 SCP2 SDCBP SDF4 SDHD SEC11A SEC61B SEC61G SEC62 SELENOF SELENOH SELENOK SELENOM SELENOT SELENOW SELPLG SEM1 SEMA4D SEPTIN1 SEPTIN6 SEPTIN7 SEPTIN9 SERBP1 SERF2 SERINC1 SERINC3 SERP1 SERPINB1 SERPINH1 SERTAD1 SESN1 SET SF1 SF3A1 SF3A2 SF3B1 SF3B2 SF3B5 SF3B6 SFPQ SGK1 SH2D1A SH2D2A SH3BGRL SH3BGRL3 SH3GLB1 SH3KBP1 SHISA5 SIAH2 SIGIRR SIRPG SIT1 SIVA1 SKAP1 SKIL SKP1 SLA SLBP SLC20A1 SLC25A3 SLC25A5 SLC25A6 SLC2A3 SLC38A1 SLC38A2 SLC3A2 SLC7A5 SLTM SMAP1 SMAP2 SMARCA5 SMCHD1 SMDT1 SMIM26 SNAP23 SNRNP70 SNRPB SNRPB2 SNRPD2 SNRPD3 SNRPF SNRPG SNRPN SNU13 SNX3 SNX6 SOCS1 SOCS3 SOD1 SOD2 SON SP100 SP110 SP140 SPCS1 SPCS2 SPCS3 SPOCK2 SPSB3 SPTAN1 SPTY2D1 SQSTM1 SRGN SRI SRP14 SRP19 SRP9 SRPRA SRRM1 SRRM2 SRRT SRSF10 SRSF11 SRSF2 SRSF3 SRSF5 SRSF7 SRSF9 SS18L2 SSB SSBP1 SSR2 SSR3 SSR4 SSU72 ST13 STAT3 STAT4 STING1 STIP1 STK17A STK17B STK4 STOM STRAP SUB1 SUGT1 SUMO1 SUMO2 SUN2 SYAP1 SYF2 SYNE2 SYNGR2 SYNRG SYTL3 TAF1D TAF7 TAGAP TAGLN2 TANK TAP1 TAPBP TAX1BP1 TBC1D10C TBCA TBCB TC2N TCEA1 TCF25 TCP1 TECR TENT5C TERF2IP TGFB1 TGFBR2 THEMIS THRAP3 TIAL1 TIFA TIPARP TLE5 TMA7 TMBIM4 TMBIM6 TMC6 TMCO1 TMED10 TMED2 TMED5 TMEM123 TMEM14B TMEM14C TMEM219 TMEM230 TMEM243 TMEM256 TMEM258 TMEM50A TMEM59 TMF1 TMSB10 TMSB4X TMX4 TNF TNFAIP3 TNFAIP8 TNFRSF14 TNFSF14 TNFSF9 TOB1 TOMM20 TOMM22 TOMM5 TOMM6 TOMM7 TOP1 TPI1 TPM3 TPR TPT1 TRA2A TRA2B TRAF1 TRAF3IP3 TRAM1 TRAPPC1 TRAT1 TRIM22 TRIR TRMT112 TSC22D3 TSPO TSPYL1 TSPYL2 TSTD1 TTC39C TUBA1A TUBA1B TUBA1C TUBA4A TUBB TUBB2A TUBB4B TUFM TXN TXNIP TXNL1 U2SURP UBA52 UBAC2 UBB UBC UBE2A UBE2B UBE2D2 UBE2D3 UBE2I UBE2J1 UBE2L6 UBE2N UBE2S UBE2V1 UBL5 UBXN1 UBXN4 UCP2 UFC1 UGP2 UPP1 UQCR10 UQCR11 UQCRB UQCRH UQCRQ USP15 UTRN UXT VAMP2 VAMP8 VAPA VASP VCP VDAC2 VIM VPS13C VPS26A VPS28 VPS29 VPS37B VSIR WAS WBP2 WDR1 WDR33 WDR83OS WIPF1 WSB1 WTAP XBP1 XRCC5 XRCC6 YBX1 YME1L1 YPEL5 YTHDC1 YWHAB YWHAH YWHAQ YWHAZ ZAP70 ZBTB38 ZC3H12A ZC3H15 ZC3HAV1 ZFAND2A ZFAND5 ZFP36 ZFP36L1 ZFP36L2 ZNF10 ZNF207 ZNF331 ZNF706 ZYX
Column: 41467_2022_33780_MOESM3_ESM.xlsx-Table_S41-Table_S41

Paper: PMC9562361 (part 2 of 9)
